Paper: PMC8000409
Source: Rummagene, which extracts columns of genes from supplementary tables. Genes are given as human symbols even where the study used another organism, and not in the table's order.

Column: antioxidants-10-00421.nxml--Gene
Caption: an upstream analysis to predict activation or inhibition of potential transcription factors or molecules. **Table 6**  List of top eight upstream regulators obtained by IPA analysis of differentially expressed proteins in hill extract treated SH-SY5Y cellsTP53MAPTBDNFIL5SP1FGF2RETMYC
Genes (18): ANXA2, APRT, CS, DHX15, DIABLO, EEF2, EIF3K, HNRNPD, IMMT, NDUFAF7, POLR2G, PSMB6, PSMC2, RAP2A, TPT1, UQCRC2, VCL, XRCC5

Column: antioxidants-10-00421.nxml--Upstream_Regulator
Genes (8): BDNF, FGF2, IL5, MAPT, MYC, RET, SP1, TP53
